Paper: PMC11145835
Gene lists read by software from the paper's tables and supplementary files (Rummagene). Names were converted to human gene symbols, whatever the organism studied; row order is not kept.

Column: 13062_2024_481_MOESM4_ESM.xlsx-Table_S3-Supplementary_Table_3_Differentially_expressed_genes_between_shDCUN1D5_and_shCtrl_MDA-MB-231_cells
Genes (1267): ADGRG2, ST8SIA4, ARHGEF6, RIBC2, MAGED1, TTK, THBS2, ARTN, VWA1, SETDB2, USP44, IL17RE, TMEM268, DDX31, PLXNA4, GPRC5C, NUPR1, NCMAP, NSMCE3, CPT1C, BCHE, SAV1, ADD3, NIM1K, MAP3K15, CCR1, SYNC, MB21D2, PITX2, FAM53A, ZNF616, MYPN, MPZL2, TNFRSF19, CST2, CD164, CFAP46, CSF1R, FLRT1, ARHGEF40, ELFN2, GFAP, GAS2L1, DNALI1, MMAB, ZFP36L1, ARL10, ZNF468, RNF182, EPPK1, SCEL, RPA1, SMAD6, CDC20, CH25H, KNDC1, CYSTM1, PIF1, TAPT1, TUSC3, CDH3, SHROOM2, MPP2, BMP4, SAMD12, PAQR8, IL6R, CDKN2C, FUT2, TET1, SYDE2, AQP1, CDK15, FN1, RAET1G, APLP1, PLAAT4, ACOT11, SERPINB7, LOXL1, PIMREG, LAMP3, CARD19, RASSF4, ACTBL2, MAP3K5, GPRC5B, CAMK2B, MAPDA, CDS1, CRPPA, SH2D3A, RIMS3, CSRNP1, FHDC1, RAB9B, ECM1, KLHL4, PLEKHS1, PTCH2, MMP1, CPA4, ASB9, NTF4, CSAG3, CACNG4, VWDE, SLC38A4, SYBU, CR2, IER5L, AURKA, CDH1, SPAG5, EDIL3, LYNX1, OSBPL3, SYNPO, PIANP, CAVIN3, RGL1, PRSS2, ADAM28, GAS2L3, RGS16, TMEM40, ZNG1F, CCL5, ACACB, APBB1, LTK, SCG2, PLEKHA1, C2orf72, NRG2, CHMP4C, LAMA5, EEF1AKMT2, KRT34, ABCA5, PDK4, HLA-DRB1, CD24, ZNF836, ADORA1, MUC1, SGCB, MAP1LC3C, HPSE, DISC1, EEF1AKMT4, HMMR, GBP3, NGF, BHLHE41, CYP27A1, SEC23A, HHIP, MEF2C, NUP210, CCL22, MYO1F, CLIC3, P2RX5, FAM86B1, LAMB2, HSPBAP1, SLC28A3, DLX2, CXCL16, CCL3, ADAP2, CALHM3, GBP2, FGD2, OSGIN1, LTB, H2AZ2, PER3, PEG10, ZNF57, MYO5A, JPH1, EIF3C, GCKR, FBLN7, MACROD2, IRX5, PLXNB3, MALL, CKB, SPRY1, CSRP3, CYTH4, CST7, SMYD5, PRDM8, DUSP2, GDF15, CILK1, C1R, SLC38A7, DRP2, BTD, CLDN2, OSR1, PDE7B, NNMT, DNAJB2, CEP97, EGR3, ID2, SHISA9, ABCG1, PGCKA1, SPEG, HOXB9, PIK3R2, SEPTIN4, CAP2, PURB, ABCA10, THBS1, MINDY1, DBR1, TM4SF1, CFAP68, INAVA, SHH, SERPINA1, SSTR2, BAMBI, COLEC12, F2R, LOC400499, SEMA3B, AOC3, LOC102724428, PVR, SYT15B, ARL14, SCN9A, PNPLA3, OPHN1, SOST, ACOXL, VGLL3, SORCS2, NMU, G0S2, TMEM158, ITGB5, EFCAB9, LENG9, CD55, ADAM10, ACVR1C, CAMSAP3, NUAK2, ANGPTL4, DUSP6, LIFR, CXXC5, RNF144A, LGR5, NREP, CCNA1, ARID3B, L1CAM, CEBPB, HMOX1, OXTR, SERINC5, SEC14L4, RCAN2, CXorf38, VSIG1, PLAAT5, CDON, SDK1, ATP11C, FDXACB1, NUF2, AASDHPPT, CIITA, MDFI, PPARGC1B, SOX4, FZD1, PRICKLE2, NGFR, IDS, APOBEC3B, GALNT3, SCN1B, RASEF, CMKLR1, B3GNT3, CELSR1, MARVELD2, EFNA5, AMH, GLCCI1, SCG5, PSG4, STAG3, LONRF1, LST1, TENT5B, SEMA6B, IQSEC2, ZNF703, PDCD2L, CHAC1, DEPDC1B, ZNF821, FBXO6, FAT4, POLD3, SLC16A6, SLC5A11, RRM2B, SMN1, RASSF2, TRIM29, BAHCC1, MFAP2, ACKR3, HSPB1, IRF6, SLC25A42, FPR1, CALM2, PRNP, CREB3L1, EVA1B, DNAJC2, CRISPLD2, KLRC2, ADGRB2, SELPLG, SP6, RBM24, SRFBP1, NSMF, PHF19, CYP39A1, ATP11B, SPTBN5, SEMA3C, FAM133A, TRIM22, UBE2C, PSRC1, LCP1, KAZALD1, LRRC8B, TOGARAM2, COL5A1, TFF3, MLXIPL, ALOXE3, F11R, TRAF1, SPOCK3, GTSE1, TMEM71, SLC16A3, PLXNA1, AOC2, GNPNAT1, ARHGAP18, SACK1H, ACSF2, NPTXR, CPVL, AK1, DPYSL2, GATM, GALNT12, PYROXD2, KISS1, SIX1, CRB3, TOX2, DUSP1, NUDT21, WDR17, MGAT5B, EFNB3, ADAM8, RCSD1, PI3, CD34, DGKI, TRUB1, GJB3, KCNQ4, ADM, F3, RNF128, ACSM4, CCNB1, DDB2, PPFIBP2, ENPP1, INSIG1, SDC4, VPS35L, KCNN4, SOWAHB, BICDL1, ELFN1, SH3RF1, SLC2A10, NCAPD2, CREB3L2, LTBP1, UBASH3B, RTN4R, MROH8, ABCD1, SPON2, ATP8A1, PECAM1, CFD, FAR2, CLMN, RAB7B, TRMT61A, ZNF608, NAV3, SOCS1, RNF152, ARF6, PID1, HOXA13, ZCCHC24, TRIB3, SORBS2, LEPR, MEGF6, GNAO1, C9orf72, TP53I11, BCO2, PLXDC1, PCDH7, JMJD4, PBX1, TRABD2A, C2CD4D, PAPLN, CCNB2, KIFBP, RHPN2, SLC19A1, ALAD, SENP8, ECT2, VAC14, NXT2, H3C10, C8orf33, APOL3, CCNB1IP1, ALDH6A1, DEF6, SLC1A3, SERPINB9, ZNF844, SPACA6, GOLGA8A, ZNF467, HOMER1, PLK1, CNIH3, DOCK2, TNFSF15, CLEC2D, CNN3, SCARA3, GCNT3, PABPC3, MUC5B, SPNS2, IGIP, TLR7, AGR2, PRKAR2B, COL13A1, CYGB, TGM5, RAB11FIP4, LEFTY1, TP53INP2, LONRF3, TNC, TRIQK, TMPO, RDH13, H2AC4, PDLIM2, OPN1SW, HOMER2, FOSB, GADD45A, N4BP3, NEURL3, TUBB8, CCDC3, NFIL3, FERMT1, MXRA8, GABRR2, COL6A3, SYTL2, CPE, TUBA1A, PTMS, NDST3, RCN3, PTGS2, GOLGA7B, EGF, BBC3, CD82, NINJ2, ADGRF5, TRIM63, ACTR3B, NEK7, ARRDC3, MDGA1, ASAP3, HKDC1, C1orf116, GPSM3, DBH, STON1, RNF223, TMEM145, HLA-DMB, CENPF, FRMPD3, STMP1, SGCE, SPINT1, SESN2, MYBL1, PRTFDC1, TCF7L1, PFKFB2, PLCB1, PRKG2, TSPYL1, YRDC, PRAG1, PCDH1, TFEB, HSD11B2, PGF, TOMM5, BCO1, HLA-DPB1, REEP2, GGT7, PROKR1, C1QL1, PLD6, BCL7A, S100A5, TGFBR1, PRSS22, WNT7B, SCD, PDE4B, SNAI2, ARHGEF5, ALDH1L2, ARHGEF35, IGFBP7, IZUMO1, NWD1, TNS1, DNAJC22, IFITM1, IQCH, TSSK6, ATF7IP2, NES, MYC, GLB1L2, ZFYVE28, CPT1A, ZBED2, OPN3, CD14, LAPTM5, PSAPL1, YPEL2, ATP23, KDM7A, IL7R, BRICD5, SMPDL3B, MEX3C, GPAT2, LRRC58, ZC2HC1C, DNM1, TPD52L1, KLC3, SLAMF7, ERVMER34-1, CTSW, LYSMD3, PROSER2, TMIE, MSLN, BSN, GPRC5A, ADAMTS15, MTPN, PPL, DLGAP5, BMPR1B, DTWD2, RAP1GAP, PCLAF, RGS5, USP51, SERPINA5, CDCA8, NDNF, FERRY3, HID1, WNT9A, LRRC8E, SACK1D, SLC25A15, SP4, PSMB10, ITGB6, SAA2, CDCA3, SNAI1, ASPH, OLFML2B, ANGPTL8, SOCS2, LRRC43, TM4SF19, BST1, NAMPT, PALM, HLA-DMA, IL6, RNF122, NFKBIB, MYZAP, SCNN1A, ADRA1B, MYEF2, SLCO4A1, EDNRB, PRKAR1A, SLC27A1, CALCR, RPIA, ANKRD13B, SRRM3, BDKRB2, SDC2, SHISA3, ADTRP, IRS1, TNIP3, ANXA9, SLC39A10, LZTS1, FTH1, TCEA3, DUSP8, PROM2, C6orf132, SESN3, PTPRE, NR2F1, ADAMTS9, CAPN11, CAVIN2, NR4A1, GPX7, PCDHB10, HCAR1, TNFAIP3, MAMLD1, ADAMTS7, AXIN2, PILRB, PTPRJ, MAMDC2, SLC4A11, CADPS2, SHC2, LBH, SYNGR1, FAM13C, CSPG5, CBFB, ARHGEF37, BCAM, SCN5A, TNFSF18, ITGA10, POLR1B, LRP11, PHLDA2, C21orf58, CD3D, GPR176, TGFB1I1, IGFBP4, CXCL2, GGCX, MKX, TMEM61, KIF2C, SUSD3, ENDOD1, CBX5, PRRG2, PCSK9, SLC5A3, SPC25, AMIGO2, PIGR, EPCAM, NUSAP1, PI4K2B, C2orf15, CEP83, SLC16A8, TRIM6, FGF1, GALNT5, PRR5L, ATF3, IL32, LARP4, IRF5, HIRIP3, ACSS1, LASP1NB, ASPM, LTA, CIT, IKZF2, SURF2, NEK2, PELI1, AKAP5, CENPE, SLC1A1, TWNK, SOSTDC1, ARHGAP33, RND3, TACSTD2, MISP, HMGB2, B4GALT6, TAF4B, SEMA5A, LRP1, REEP6, TIPE1, ATP2B2, FAM20C, SERTAD4, ARF3, DENND6B, NPR3, TFF2, FDFT1, HLTF, SYT7, RAC1, BEX2, MRC2, VPS37D, POLR1G, TSPAN1, TWSG1, RELL2, ELF3, MIA2, DRC10, CST4, ODC1, PCDHGC3, DENND1C, NSMAF, SPINK5, CXCL3, PADI3, TENT5C, RAET1L, ELAPOR2, NT5E, ALOX5, TRIM62, SEMA7A, XAGE1B, DEPP1, GPER1, TFPI2, LOXL4, ABI3BP, DRAXIN, RAB37, ARL6IP1, SLC19A2, HDAC9, COL9A2, FTCDNL1, TMEM191C, CYP2U1, LHX6, MAML2, HSPB8, ADM2, FAM186B, ETS2, ABCC9, RASGRF1, EML1, IMP4, MID1, CHST6, EVI2B, FADS2, IL1RN, RABEPK, CTH, GNG7, HEG1, NOCT, EFNB1, PLCD1, ZNF343, TP63, CDKN3, NDP, SERPINB2, DUSP4, EEF1A2, TMEM37, ADAMTS14, CDH17, BMERB1, HIVEP1, ALDOC, MICU2, WNK4, SLC2A12, ARSL, TDRD12, ADGRL2, PCDHGA4, BAIAP2L2, SNCG, GPNMB, GPR68, CDHR5, MAL2, FOXO6, C3orf52, RELB, CLIC4, PDCD11, DYNLT3, COL18A1, TOP2A, TTYH3, SH3RF3, SELENBP1, ARNT2, HLA-DOA, POLR3G, SOX18, PTPRR, GPC6, UPP1, SVIP, KBTBD3, IFI6, PLSCR4, GYG2, IFI44L, ZC3H12D, MYRF, ILDR2, SORL1, LGALS12, PRSS16, TMEM41B, ADAT2, TNFSF10, NOTCH3, ST8SIA1, SPINK4, NRGN, GPR137C, CEP43, PPFIA4, INHBB, GPR173, PTPRU, GRAP2, PRDM12, PSG3, SERPINE1, BMAL1, CA9, ERV3-1, ETS1, PLIN2, SNED1, IRF2BPL, IQGAP3, MDFIC, INHBA, AJM1, INTS2, MMP9, EID3, ANLN, TRIB1, C2CD5, RHOU, STARD4, MZT1, COPZ2, FA2H, ADAMTS3, LINC02798, SH3BP1, DCUN1D5, NPHS1, HSD17B7, MSH4, IL1B, ACYP2, DMKN, CLU, TMTC2, ALS2CL, GASK1A, RAB17, F13A1, MX1, GSTM2, IL23A, BATF2, SUN3, SH3BGRL, IRAK1, RND1, HTRA3, ESRP2, TAS1R3, AK7, DTNB, SARDH, ARHGEF16, DDIT3, SLAIN1, MARCKSL1, SLC46A1, MAP2, ZDHHC23, CD83, CSPG4, BIRC5, KLHL21, CYS1, ACBD7, F2RL3, CRIP2, SMIM11, ADAMTS1, MXD1, PSG8, ENPP4, MXD3, ASF1B, GPLD1, SOD3, APOLD1, KIF20A, ANOS1, LTBP4, LIPG, PLEKHG4, MFNG, SREBF2, GPR162, VMA22, NEGR1, TLCD1, LONP2, LRRC15, TBC1D8, PPP1R15A, ZC3H8, SPINK1, ZNF837, PNMA2, GPX3, OR2A7, SLC16A14, GPR35, TMEM144, TMEM86A, ASB2, HIP1, BIK, ATG9B, CXCL8, C7orf57, PDCD1LG2, IL1A, CDKN1A, TCN1, KIF14, CLDN7, KLF4, NUDT4B, SLC25A45, UBALD2, CRLF2, LOC730098, ACOX2, BNIP3, RELN, FGD4, LCN2, SOCS5, CNTNAP3, MCF2L2, CCN2, PSG2, KIF25, AEN, ARHGAP28, SLC9A7, S100A4, WIPF1, CYFIP2, FCGBP, CCDC180, MARCHF4, F2RL1, CFAP418, LPCAT2, BMPR2, PRKG1, SUFU, NDUFA2, CSF3, DNAJC1, ZNF441, GNG12, NNT, SAMD9L, MANSC1, NTNG2, ZMYND10, NEURL1, GLI2, GPR155, DMBX1, SLC26A2, G3BP2, RARRES2, KDELR3, HYCC1, DUSP5, DEPDC1, DSG2, LGALS1, LYPD6, DPY19L4, HLA-DPA1, LCA5, LIPE, EGR4, ANGPTL2, SH3YL1, DBP, FRY, MB, NEIL3, NLGN1, EVA1A, SHISA4, ZWILCH, IL24, KDM6B, LURAP1L, RNF39, P2RX6, PDGFB, WT1, PXDN, STS, CAMK2A, MYO5B, CX3CL1, FILIP1L, HIC2, JPH3, SLC16A2, ERBB3, LONRF2, SMPD3, ENPP5, ENTPD8, ZNF165, GREB1L, GCOM1, CYP1A1, ZFP36, ETV1, ZBTB32, RGN, EGR1, USP53, SLC16A1, DNM3, NPW, PLXND1, PGLYRP1, NEURL1B, FOS, HEXIM1, DPEP2, UBE3D, ENPP3, SMIM14, LRRC49, SPDEF, AMER1, S100A2, KAT2B, STT3B, PDGFRL, HSPA6, CFP, CLMB, FOXQ1, PPM1J, SIGIRR, CCNA2, ZNF267, HOXB3, DNASE1L2, ARID3A, GMFG, MMP11, TMEM238, S100A3, NKX3-2, PI16, JARID2, ALDH1A3, EIF3CL, TRIB2, EHD3, EPHB6, LANCL3, FAM156A, TROAP, CST1, NCF2, CFH, KLHL5, GPR55, LPL, CDK2AP1, ERN1, PDGFRB, USP36, GGT5, CA12, ANKRD24, FBXL7, RACGAP1, HJURP, TSPAN9, PPP1R3B, CRTAM, RNF125, SSBP2, PCGF6, SREBF1, ESCO2, GGT1, CCL3L3, SLFNL1, LFNG, ADCY4, TIPARP, PKP3, DNAAF3, TUB, ZNF114, PCYOX1, THSD7A, COCH, NDC80, CDC25C, GRIK4, SH2D5, MOSMO, BLOC1S6, GPR15, ANO8, ABCG2, ICAM5, VCAN, PTPRB, SUCO, PTTG1, CAMK4, SAA1, DENND2A, MORC4, CDH11, EFNA3, EEIG1, CABYR, ST14, DEFB4A, CHI3L2, MTF1, CHAD, ALDH3A1, B9D2, OLFML2A, SYNE3, CLDN1, SEMA3A, LPP, RMI2, TMT1A, TPRA1, HAS3, SACK1E, RHOB, NUCB2, WDR3, PCDHB14, TBC1D3K, IQANK1

Column: 13062_2024_481_MOESM4_ESM.xlsx-Table_S3-Unnamed_1
Genes (1267): SMIM11, IGFBP7, PPM1J, TGFB1I1, TMPO, HOMER1, ADAMTS3, FILIP1L, S100A4, ABCA5, CENPE, SURF2, CREB3L1, ACTBL2, INTS2, SEMA7A, SESN3, PRSS22, LPCAT2, CCDC3, DTNB, PCDHGC3, KCNQ4, APLP1, PID1, PTGS2, ETS2, MCF2L2, GPR176, LGALS1, SLC1A1, SLC16A14, G0S2, DISC1, SH3RF3, PLAAT4, CCNA2, CEBPB, SPINT1, RASSF4, ZNF441, LYSMD3, COPZ2, EPCAM, PTPRU, NRGN, STON1, CYP27A1, SGCB, SHISA3, FAM53A, CYGB, SACK1H, ALDH3A1, CYP1A1, VWA1, AK1, SLFNL1, G3BP2, TFF2, RCAN2, TMT1A, ALS2CL, MAGED1, ERV3-1, ENPP3, SCEL, INSIG1, F2RL3, ZNF468, ELF3, CHI3L2, COL5A1, GPR68, GABRR2, ARID3A, SLC26A2, SHISA4, TP53INP2, YRDC, FHDC1, ID2, SCNN1A, EEF1AKMT4, FERMT1, BCL7A, ABCD1, LTBP4, MYO5B, GTSE1, IRF5, RNF125, PCDHB10, NPIPB3, GPC6, MFNG, COCH, ZBED2, MAP3K15, DENND1C, ZC2HC1C, CCL5, UBE3D, CLIC3, SERPINB7, BSN, CYFIP2, SH3RF1, PRKG2, SYBU, MYEF2, IL23A, TIPARP, SLC16A2, CILK1, TMEM191C, LGALS12, CEP97, FGD2, EFNB1, NMU, GPR15, MAP2, ARF3, OSR1, GAS2L3, PIF1, TRIB1, LPL, SRFBP1, CD34, MEGF6, CNIH3, CD24, ARHGEF16, FDXACB1, IL7R, PLXNA4, AJM1, MX1, RAET1L, KCNN4, BICDL1, SREBF2, LCA5, FGF1, IL1RN, VGLL3, ANO8, BCO1, GPX7, GADD45A, CHAC1, CPVL, HLA-DPB1, RNF152, TRIM29, GPAT2, MXD3, PRSS2, NUSAP1, SERPINA1, ARRDC3, MID1, ESCO2, PSRC1, TLR7, DNM1, MLXIPL, NEURL3, IRF2BPL, WNT7B, AURKA, TACSTD2, TSPYL1, PHF19, NDUFA2, TPD52L1, PLK1, SYTL2, MSH4, COLEC12, RASEF, ARTN, ADAMTS15, CRLF2, NEGR1, S100A2, NFIL3, GCKR, ALOX5, FAM20C, POLR3G, F2R, TNIP3, SVIP, ADGRL2, PDCD1LG2, NWD1, PROM2, SLC16A6, ADAP2, ABCA10, FRMPD3, SNAI2, SPEG, TMEM86A, SH3YL1, SEC23A, NDP, GREB1L, MUC1, PPP1R15A, TUB, SORL1, C1R, TSSK6, DCUN1D5, ZNF267, LCP1, MYO5A, ADAM8, AKAP5, JARID2, MYO1F, ILDR2, CYS1, PAQR8, ADRA1B, NGF, CR2, EVA1B, ECM1, MICU2, GYG2, CLDN7, CALHM3, DMKN, ANOS1, LONRF2, RAB9B, BCHE, PTPRJ, CFAP46, EFNB3, DEPDC1B, GPNMB, CSRP3, GGCX, OXTR, PDE4B, P2RX6, ADGRB2, PDGFRB, MAMLD1, SESN2, TCN1, F2RL1, ENPP1, GJB3, SPINK1, GAS2L1, H2AC4, ELAPOR2, TMIE, ZFP36, IZUMO1, SNED1, NEURL1, F11R, PFKFB2, ZFYVE28, L1CAM, SREBF1, GPRC5B, BAIAP2L2, IL6, TOMM5, RBM24, CEP83, PADI3, DDIT3, MEF2C, CDH3, CDKN2C, ABCG1, RCSD1, MAP1LC3C, CCL3L1, RABEPK, FUT2, CACNG4, PTPRE, SHH, GPR162, SRRM3, BATF2, MISP, SLC25A45, CHST6, SYT7, MXD1, RAB17, CAVIN3, PTCH2, C2CD5, PRKAR1A, ARHGEF37, ADGRG2, APOL3, TROAP, SPC25, SH2D5, HSPB1, EGF, TMEM238, REEP2, MORC4, HSD11B2, SEMA6B, ITGA10, MAL2, LRP1, TLCD1, CBX5, MPZL2, SERINC5, LGR5, MXRA8, PDLIM2, SP6, CDH11, KDM6B, PPP1R3B, DUSP6, ADAMTS14, TP63, SNAI1, USP36, RGS16, EFNA5, ASAP3, SH3BP1, PDCD2L, CPT1C, SLAMF7, VSIG1, LANCL3, SCG2, TMEM158, ACOT11, ABCG2, LIFR, THBS1, PVR, SLC9A7, TCEA3, EEIG1, NPTXR, MOSMO, PCDHB14, KAT2B, EIF3C, NUF2, GALNT5, MAMDC2, FDFT1, KIF20A, CADPS2, GRIK4, IFI44L, RGS5, IGIP, ACYP2, GLI2, STT3B, B4GALT6, CCNA1, NDC80, LRP11, CNN3, CAMK4, IRX5, GPX3, DEFB4A, MYBL1, WIPF1, BRICD5, ZNF837, PRDM8, HLA-DPA1, MACROD2, NKX3-2, CCR1, NSMF, CRISPLD2, TAS1R3, NCOR2, SLAIN1, POLR1B, PBX1, GOLGA8A, ICAM5, RPIA, DPYSL2, MTF1, MALL, CYTH4, TCF7L1, SOST, IL1A, CABYR, SCARA3, KIF25, TFF3, ANGPTL2, GPSM3, RHPN2, CXCL16, NPW, UBASH3B, PDK4, SERTAD4, C8orf33, PLIN2, KLHL4, DNAJC22, SHISA9, S100A5, HIP1, COL18A1, CDON, IFI6, CFH, GGT1, MUC5B, SAMD9L, CDC20, RAB11FIP4, SEMA3B, FTCDNL1, C9orf72, RNF182, ERN1, CD83, TNC, CD3D, PCDH1, HOXB9, ZC3H8, LONRF1, MARVELD2, TNS1, MDFI, RND3, SMIM14, PHLDA2, SPNS2, GBP2, HTRA3, DBP, SPOCK3, NOX5, NOCT, RAB7B, TOP2A, ELFN1, CPE, SELENBP1, ERBB3, HKDC1, MAPDA, ZNF608, DNAJC1, ARHGAP18, CAVIN2, ARHGEF40, CSRNP1, EGR3, EID3, CCL22, IDS, CALCR, PURB, PITX2, SEMA3C, RELB, RNF223, SENP8, DNAJC2, RGL1, SORBS2, PI3, KBTBD3, LTA, IMP4, ACOXL, INAVA, SPACA6, ODC1, SOWAHB, BTD, TRIM62, PLXNA1, PLCB1, SYNE3, BCAM, ADAT2, CSF3, LST1, BAMBI, ENDOD1, PPARGC1B, DUSP8, LASP1NB, FBXL7, ANLN, PIGR, MIA2, MYRF, ALDH1L2, ASB2, CSPG4, PRR5L, MROH8, SEPTIN4, RPA1, DRP2, LTK, NREP, SLC27A1, RASGRF1, PRNP, EDIL3, GPR137C, SEMA5A, TRIQK, KDM7A, ZNF343, MYC, IRAK1, ATP23, KLF4, IKZF2, PLD6, NR2F1, CLDN1, MMP9, CFAP418, SMYD5, CRB3, RHOU, PSAPL1, ZNF844, AASDHPPT, CHMP4C, HSPA6, B9D2, NEIL3, FAM133A, GBP3, CXCL3, NNMT, TPRA1, COL6A3, GDF15, DNALI1, C2CD4D, CCNB2, CST4, SOSTDC1, IQSEC2, PRDM12, PDGFRL, GSTM2, PIK3R2, HIC2, BDKRB2, MPP2, P2RX5, SEMA3A, ST14, SNCG, ARHGEF35, EPPK1, ADAMTS1, BST1, DDB2, KIF2C, STMP1, NLGN1, HMGB2, MFAP2, SCN5A, AOC3, ZDHHC23, MMP1, SAV1, KAZALD1, TAF4B, ZNF836, AOC2, FRY, TRIB3, SOCS1, USP44, H2AZ2, ZNG1F, DENND2A, OR2A7, VWDE, HOXA13, EPHB6, ADM2, CST1, CD82, PLEKHG4, PEG10, GOLGA7B, SARDH, SIGIRR, TNFAIP3, PILRB, CSPG5, SDC2, HSPB8, ZBTB32, LAMB2, ATF3, KISS1, DUSP2, ALAD, CD14, C21orf58, GPR155, BOLA2-SMG1P6, WNK4, CBFB, MSLN, BEX2, TFEB, SCD, NUP210, ALDH6A1, C3orf52, GNG7, GALNT3, CPA4, FTH1, HLA-DRB1, HEG1, SSTR2, GPR55, LTBP1, RRM2B, TOX2, RELN, MAML2, C2orf72, MDGA1, NT5E, KNDC1, CXXC5, FERRY3, PLEKHA1, CLIC4, IER5L, GNAO1, ZMYND10, CAPN11, PLXDC1, FADS2, BLOC1S6, SLC38A7, IQCH, TTK, JMJD4, TDRD12, GLCCI1, ZNF114, KLC3, PRKG1, LEFTY1, ZNF57, APOBEC3B, MYPN, WNT9A, PAPLN, FPR1, SMN1, EDNRB, GPR35, ADAM28, DUSP4, BIK, FOSB, DLGAP5, ADGRF5, MTPN, SMPDL3B, TRMT61A, ZNF616, CYP2U1, NNT, CMKLR1, DDX31, HLA-DMA, LRRC15, TM4SF19, RARRES2, CA12, TP53I11, NINJ2, EVA1A, NEK7, ENPP4, LAPTM5, ASPM, PECAM1, SLC19A2, POLR1G, RAET1G, RNF144A, LBH, ASB9, IFITM1, C1orf116, ZNF165, RNF122, GGT7, OLFML2A, DUSP1, KIFBP, NTNG2, FAR2, IQANK1, SAA2, PLCD1, UBE2C, PCDH7, FOXO6, CFP, GCNT3, ADORA1, TWNK, NUDT4B, S100A3, SOX18, DPY19L4, PTPRB, TSPAN9, DUSP5, ATF7IP2, TRABD2A, ADAMTS9, ST8SIA4, SLC25A15, ECT2, TMEM71, ZNF821, HCAR1, INHBB, RMI2, CDKN1A, ENTPD8, CIT, ADAMTS7, UPP1, C7orf57, TUBB8, USP51, TGM5, HAS3, ERVMER34-1, CLEC2D, TNFSF10, INHBA, EGR4, OSGIN1, MRC2, MDFIC, RASSF2, ADCY4, TUBA1A, PRTFDC1, JPH3, CDS1, PCYOX1, TNFSF18, TRIM22, SCN1B, ENPP5, AEN, TFPI2, DLX2, NDNF, PRSS16, SDC4, FOS, ZCCHC24, HLA-DOA, WDR3, HID1, RAB37, TENT5B, CPT1A, F13A1, DBH, FOXQ1, CXCL8, ACACB, GNG12, KDELR3, TET1, SACK1E, ANXA9, CTSW, NCAPD2, EHD3, BMP4, FAM156A, TTYH3, TMEM268, JPH1, BNIP3, DENND6B, PSG8, MANSC1, BMERB1, NUDT21, CA9, SYNPO, TMEM61, CRPPA, PLAAT5, FZD1, BMPR1B, ASF1B, RNF39, DRAXIN, SLC16A1, SH2D3A, SAA1, KLHL21, LHX6, CEP43, ITGB5, NIM1K, SELPLG, PDE7B, MB21D2, NRG2, SACK1D, ARL6IP1, SPINK5, PPFIA4, ALOXE3, IL24, ATP2B2, FAM186B, LPP, GRAP2, KLRC2, NGFR, LRRC58, CCNB1, PALM, RIBC2, PTPRR, PIMREG, STS, DEF6, HEXIM1, DSG2, TRUB1, PIANP, HYCC1, CDK15, FGD4, AMH, NPR3, PDGFB, COL9A2, ACSS1, RAP1GAP, NUCB2, SEC14L4, H3C10, DMBX1, TMTC2, SP4, SLC2A12, ZNF467, FA2H, GFAP, C1QL1, PI16, ELFN2, DNM3, CST2, GNPNAT1, ARID3B, DOCK2, NEK2, PRAG1, TRIM63, SSBP2, DNASE1L2, LTB, PCSK9, CIITA, ARHGEF6, LAMA5, PRICKLE2, PYROXD2, VMA22, SERPINA5, LIPG, PXDN, CAMSAP3, CDCA8, BHLHE41, RGN, RDH13, OSBPL3, CLDN2, SHROOM2, SERPINB9, GPR173, CYP39A1, SLC25A42, EEF1A2, PPL, SCG5, RRM2, SUCO, TUSC3, SERPINE1, N4BP3, IL1B, GPER1, CTH, EFCAB9, LRRC8B, CCL3, OLFML2B, WT1, NSMCE3, COL13A1, RIMS3, CD164, NES, GASK1A, YPEL2, BCO2, PER3, FAT4, FBLN7, TMEM145, GPRC5A, TOGARAM2, ANKRD24, GGT5, MKX, NDST3, LEPR, ALDOC, TRIB2, MMAB, FAM86B1, PLXND1, PCDHGA4, DPEP2, TBC1D8, SUN3, CLMB, DEPDC1, SOD2, NUAK2, LZTS1, PGLYRP1, SYDE2, LURAP1L, ITGB6, ZFP36L1, CLU, MYZAP, SLC28A3, CD55, NFKBIB, MMP11, ABCC9, NAMPT, GPRC5C, SGCE, PSMB10, TNFRSF19, ARL10, C6orf132, ARHGAP33, GCOM1, CRIP2, ZWILCH, CARD19, OPHN1, PROSER2, FAM13C, ARSL, PTMS, THSD7A, HJURP, IRF6, ANGPTL8, NUPR1, DEPP1, SHC2, SUSD3, BBC3, HIRIP3, SOX4, ZNF703, PCGF6, SMAD6, MGAT5B, CDH17, SLC1A3, EEF1AKMT2, CDC25C, AGR2, LOXL4, CRTAM, PRKAR2B, GPLD1, PLXNB3, PSG2, CXorf38, CDK2AP1, CNTNAP3, ESRP2, ADAM10, TENT5C, DTWD2, ACSM4, CAMK2A, PLEKHS1, ACBD7, GMFG, KLHL5, LYPD6, SOCS5, DNAAF3, PNMA2, RND1, SPON2, CFD, ATP11B, SPAG5, HPSE, DNAJB2, ATP8A1, CSF1R, B3GNT3, OPN3, RHOB, FLRT1, TSPAN1, SLC16A3, KIF14, SLCO4A1, CREB3L2, ACKR3, PPFIBP2, MEX3C, DYNLT3, AK7, HMOX1, CKB, SLC19A1, HLTF, EVI2B, XAGE1B, LONRF3, SUFU, SLC39A10, UBALD2, GALNT12, ARF6, VCAN, HHIP, NPHS1, SLC4A11, PELI1, EML1, IL17RE, AXIN2, TM4SF1, NTF4, TRAF1, RNF128, NSMAF, CDCA3, ETV1, CDKN3, LRRC43, PI4K2B, SERPINB2, ADD3, MARCKSL1, ST8SIA1, LIPE, ATP11C, ARNT2, NR4A1, ARHGAP28, STAG3, RAC1, CHAD, CDHR5, PLSCR4, TBC1D3K, RELL2, HOXB3, PTTG1, CX3CL1, ADM, EIF3CL, HOMER2, HSD17B7, SLC5A3, SPTBN5, PGCKA1, TMEM41B, SDK1, ACVR1C, TAPT1, FN1, SPDEF, HLA-DMB, ANGPTL4, IGFBP4, AMIGO2, LRRC8E, CST7, HSPBAP1, CSAG3, PNPLA3, TNFSF15, LARP4, LCN2, TGFBR1, KRT34, ABI3BP, ANKRD13B, SCN9A, ETS1, HDAC9, BIRC5, MZT1, CCDC180, SMPD3, CALM2, PSG4, SH3BGRL, IQGAP3, LOXL1, SYNC, TMEM144, SAMD12, WDR17, CYSTM1, BAHCC1, APOLD1, LFNG, PGF, ACTR3B, SOCS2, TMEM40, CXCL2, GLB1L2, VPS37D, ATG9B, SORCS2, SLC16A8, VPS35L, NEURL1B, DGKI, SIX1, GATM, F3, DRC10, NOTCH3, AQP1, MAP3K5, C2orf15, ARL14, NAV3, ASPH, NCF2, EGR1, PKP3, PROKR1, SLC2A10, LONP2, THBS2, SPINK4, LRRC49, LENG9, RCN3, IL6R, SLC5A11, HMMR, BMPR2, USP53, CELSR1, SPRY1, CDH1, PABPC3, SLC46A1, ACOX2, CAMK2B, PCLAF, APBB1, CCN2, TWSG1, TRIM6, TIPE1, ARHGEF5, CLMN, LYNX1, PSG3, STARD4, CH25H, FCGBP, CAP2, POLD3, ALDH1A3, MINDY1, SETDB2, AMER1, CENPF, RACGAP1, PDCD11, ACSF2, SOD3, SLC38A4, CFAP68, NCMAP, LAMP3, RTN4R, FBXO6, ADTRP, ZC3H12D, EFNA3, CCNB1IP1, NXT2, PRRG2, IL32, SYNGR1, OPN1SW, DBR1, REEP6, TMEM37, VAC14, MB, IRS1, BMAL1, HIVEP1
